Source: Rummagene, which extracts columns of genes from supplementary tables. Genes are given as human symbols even where the study used another organism, and not in the table's order.

Genes (345): PIP4P2, FOS, RCSD1, AFDN, GAPDH, PITPNA, ANXA1, SCAI, GSR, PGAM1, CXCR6, RGS1, NDRG3, AIM2, ZNF519, CDH24, ZCCHC18, HKDC1, IL17F, SYNGAP1, FPR3, SRRD, CIITA, PBX4, LY86, ATP8B2, NAPB, TARS1, COL27A1, RANBP9, CCDC7, SEMA4F, RGS14, SLA, MAP2K6, ZKSCAN5, BACH2, FUT4, MAPKAPK3, TXNIP, CLEC12A, HECW2, FUZ, PRG4, LILRB1, NCS1, HERPUD1, CFH, CYP1A1, TRAT1, CD28, NPTX2, SDC2, SPACDR, TIPARP, MORN2, VIPR1, TENT5C, C5orf63, PTX3, CD83, PPP1R12B, LHFPL2, TXN, AGO2, DNAL1, ASF1A, CTSS, ALOX5, KIAA0232, RAB37, NEK3, ACSF2, ENO1, JAKMIP2, TTC12, PLCG1, ZNRF3, TTC39B, LYRM9, SERPINF1, NACA2, ANKRD28, CCL22, BCL6, ITGB1BP2, ECHDC2, SURF4, LYSMD1, PSAT1, TBC1D8B, ACP6, NTSR1, TMEM45B, DET1, HMGN3, PI16, ANKRD31, NEK6, CCL3L3, CYTH3, ASPH, MINDY1, MCEE, TMCC1, FTL, TRABD2A, APOBEC3C, VSIG1, ZNF487, LIMS1, MAPK13, CHPF2, FAM110C, FST, CCR4, CAT, MTCP1, EZR, SLC18B1, PSMA3, ANTXR2, CEP152, ADAM22, SPP1, TBK1, ITK, BTN3A1, BCO2, BATF2, MYO1E, RABL2A, TMEM64, GCLM, ABCD2, EGFL8, IMPG2, DLG3, MMP25, COPA, RIPOR2, AKR1C3, DPP4, CIDEB, GCLC, RBM12B, ARRDC3, SHB, LMNTD2, ADCY4, IL32, HEBP2, DYNC2LI1, HILPDA, PIK3R5, CD8A, EIF4B, NAP1L5, CD52, BRD2, DNAJB6, FCHSD2, HSPA1B, OAS3, KEAP1, SCIMP, FYB1, CFAP36, SQSTM1, TRAM2, PTPRS, NSG1, SLC7A11, ZSWIM6, HSPA1A, VCP, IL24, TPSB2, DALRD3, TCF19, ADAMTSL5, HCAR3, ST8SIA6, NQO1, PSMD8, DTNB, EIF2AK4, SLC14A1, MYBL1, CCDC112, FAM228B, RPS6KA1, LBR, HACD1, PER2, SPINT2, KIAA1328, MARS1, CAMK2G, MKI67, MYO16, ME1, DNAJB4, C2orf42, AMY1A, RSAD2, GIPC3, IRF4, TALDO1, PGD, IL1RN, SUCLG2, ARRB1, GOLGA7B, SKAP1, GCSAM, MTUS1, RIC8B, LRIG1, AAMDC, HMOX1, NFKBIZ, RDH10, TRAF3IP3, DUSP1, GABARAPL1, FOSB, ITGA6, C3orf18, KLHL21, TXNRD1, C1orf216, MAFG, TGFBI, C12orf42, SLC12A6, SEC14L2, RGS18, PPIF, NIPSNAP1, DNAH8, E2F2, SERPINA1, HFE, PRDX1, MTCH2, GM2A, ITGAM, SNX9, USP42, ZBP1, R3HDM2, CXCL8, PLEKHM3, SPATA6L, KLRK1, KCNA2, AMZ1, SERGEF, NEFL, RAD50, CBLB, MEIS1, AEN, PPP1R10, ACSM3, GNPDA1, FAM229A, SYNJ2, GAMT, RNF207, DECR1, GFOD1, ARMCX4, MPZL3, KIZ, GRAMD1B, MSN, ABHD10, NOP16, AMY1C, CTSH, SLC25A23, DENND5A, RORC, GDF7, CD1C, MGST1, PHC1, CD4, PDLIM1, P3H4, CAMSAP1, UBC, P2RY13, TRERF1, POGLUT3, P2RX7, ASRGL1, MAPK6, TSC22D3, FGFBP3, ANKRD36, MGAT3, CARD16, AXIN2, SNTA1, TMBIM1, JUN, SMKR1, E2F6, ST14, HLF, SMIM12, GPR157, AMY1B, GPAT3, HTATIP2, OSGEPL1, CCL3, SLC9A7, MAP3K6, RFC5, PSMB9, AK5, HNRNPCL1, FBXO36, NAV1, CCDC107, ZNF521, POTEI, ARSK, FIGNL1, ADA2, HGD, EREG, BEND4, NQO2, TMEM140, CORO2A, CFAP184, MAGEH1, ZNF467, SLC7A1, DEPDC5
Column: mmc2.xlsx-HV_Ac_AcNR_paired-Supplemental_Table_1_Differentially_expressed_genes_comparing_NR_vs_Vehicle_in_TCR-activated_CD4_T_cells_from_Healthy_subjects_in_vitro_NR; mmc2.xlsx-HV_Ac_AcNR_paired-Unnamed_2
Caption: (PCA) confirmed NR as the PC (PC1 axis) driving these DE genes (Figure S1F; **Tables S1**)  Table S1. Differentially expressed genes in healthy volunteer primary CD4+ T cells exposed to vehicle vs. NR, related to Figure 1

Genes (1100): IL2RG, RALGDS, RACK1, PIN1, C1orf35, ADIPOR2, BRAT1, DRAP1, COMMD8, RAE1, NDUFV1, TMUB1, TRMT2A, CMC4, OST4, NDUFS7, ANKRD13D, LPIN1, COL18A1, UBA52, GNL3L, FBXO11, TMEM161A, TVP23B, ATP1A1, XYLT2, NFE2L2, SPTLC1, ZGPAT, TSLIG3C, TPST2, CCND2, PRKAR1B, CDC50A, G3BP2, TMEM165, FOXP1, MAGEF1, PRKCSH, CCDC22, PGAP6, MBLAC2, ECPAS, ARHGEF1, TMEM219, PCNP, ZNF143, ACBD4, TSNARE1, UBXN11, TMEM87A, MRPL55, FAU, SMU1, TMEM138, COPS9, EID1, KATNB1, KDM5B, CXXC1, DPM3, GBP2, FGD3, SCAND1, CASS4, NDUFB10, CHCHD5, COTL1, PSKH1, ZNF446, TSPO, ETFB, NINJ2, METTL26, RPS6KB2, SLC31A1, FBXW5, DCAF1, CWF19L2, ZNF891, SCRIB, RPA3, CHMP4A, LENG1, EXOSC10, MTLN, ENGASE, ZNF680, EIF4EBP3, ODR4, TLE5, VAMP2, BAD, MEA1, DNMT3A, DPY30, VPS13B, RENBP, PDZD11, STIP1, MRPL53, RAP2B, METTL8, ARHGAP17, ZNF865, MAPRE3, TFIP11, ZMYM2, SYTL1, TRIM32, CPD, CRIP1, TRIM41, NUSAP1, RESF1, ATP6V1F, TARBP2, FLT1, FBXO4, ITPA, E2F1, SERP1, LIG1, TBC1D2, DYRK1B, ZNF586, KLHL11, NCKIPSD, RPS14, TSTD1, RCAN3, CTBP1, ZCRB1, UBAP2L, INO80E, UQCR11, TFRC, ZMAT5, SUMO2, DNPH1, UCKL1, NOC4L, LRPPRC, ACADS, NAA80, FZR1, PRAF2, CD53, SLMAP, SNRPN, UBXN6, PRR14, RFX1, TNFAIP8, ABTB1, WRAP53, PRMT7, NPIPB5, DDX5, ZNF235, NECAP1, NOC3L, PET100, SUPV3L1, NOP53, GDAP2, SDHAF3, C12orf57, AP1G1, SBF1, SLC41A1, DTX2, CISD2, SPSB2, ARHGAP45, TEX264, RPS18, FLYWCH2, MZT1, LSM11, MIA2, ZNF524, DNTTIP2, PPP1R37, P2RY10, NPHP4, EDEM1, TC2N, HSD17B11, CASP10, DARS1, TREX2, FIS1, INTS9, RAD23A, CC2D1A, DXO, ZC3H4, RNF166, GON4L, HPS5, FBXL6, HSPB1, TIMM23B, VPS51, LAT, SNX18, E4F1, NUDT9, IDUA, NFKBIB, UBE2G2, TENT2, CRNKL1, STT3A, ZNF460, GZMB, PPA2, CHTF8, GADD45GIP1, PGAP3, CORO1A, CYC1, UCP2, NEIL1, ARL6IP4, PAM, EEFSEC, MICOS13, CAPNS1, ZNF581, TCP1, H2BC12, POLG2, NPR2, ZNF513, NPTX1, HYOU1, RPL13, MED10, TXLNA, CORO7, SCAF8, MIGA2, MAF1, PLA2G12A, HDGFL2, UNKL, PTOV1, YJEFN3, GORASP2, PRP4K, H2AJ, RPL37, WDR13, NAA25, INTS1, NUP85, THBS1, PSMA1, PDXDC1, GPAA1, CRIP2, AXIN1, MTA1, MAD1L1, GPR146, EXOC6B, MLH3, ARL14EP, COA3, JMJD7-PLA2G4B, ATF7, LEO1, NECAB3, LSP1, HDAC10, JMJD6, DNAJC4, EIF4G2, PRPF31, ENC1, LONRF3, KMT2C, MKRN2, FAM91A1, PHLPP2, RPL28, ELOB, RASGRP2, MGAT4B, TASOR2, SAP25, PABPN1, EEF1D, ENDOG, PGP, MED12, UBXN1, EIF2B5, TMEM160, VAT1, COQ8B, FAM174A, GTF2F1, NUP155, GSS, HSF1, NR1D1, CCDC47, GAN, GRK6, MGA, TRAF6, ORAI3, PSMD5, LSM1, SPTSSA, PLA2G6, RPL36, DALRD3, GCHFR, RPS28, NUBP2, SARS2, SNRPC, BTBD10, NAIF1, DLG1, DCAF15, MYG1, FRAT1, EIF2AK3, TMX2, TRAP1, SLC39A9, ABCB1, BBC3, PTPMT1, CASP9, SSB, ROMO1, SELENOO, LAMTOR4, XPO5, UQCR10, NOL9, CCNK, PXK, CCDC93, ADCK5, SIGIRR, SLC20A1, PAXX, NUDT22, SSH3, RAF1, KPNA1, RAC1, OCIAD1, TMEM14A, UPF2, KPNB1, MATR3, TECR, PNPLA6, TRIM44, ZNF395, PCYT1A, OGFOD1, CHCHD10, RFC3, PHKG2, ALKBH7, CCDC61, GMFG, ANAPC11, DNAL4, NOL10, TMEM101, ADAR, NUMB, TEF, CDK2AP2, RPL18A, TMEM39A, BRMS1, STX3, WDR83, DUS1L, N4BP2, SLC5A6, ZNF414, RBM28, MCRS1, FAM174C, XTBD1, JMJD4, PPP2R3B, MON2, EDF1, FAM133B, KANSL2, ZBTB11, RPL3, NMRAL1, RLIG1, UNC13D, SLC75A1, MTREX, RPS15, RAD18, COPE, HSPH1, CNPPD1, BIN1, SLC25A19, ZDHHC8, POLRMT, PCED1A, NUP160, TNFRSF10A, SH3GLB2, PATZ1, RPL26L1, GPR160, WDR54, TRAPPC6A, MAPKAPK5, TSNAX, ARMC8, CTSD, HPCAL1, R3HCC1L, DBF4, SMIM19, CARHSP1, MAML1, LSS, SYF2, RABGEF1, EIF4G3, RNPEPL1, GLMP, TP53I13, SART1, QTGAL, UQCC5, POLD1, ENTPD7, UROD, MROH1, PYCARD, SNX19, TRAPPC2L, ATP13A1, EFTUD2, PACS2, SIRT6, GNB2, RANBP2, DPY19L4, CYP20A1, HSP90B1, R3HDM4, PCBP4, SNW1, ZNF468, FAM20B, THAP6, HSPD1, NDUFB11, H1-10, C11orf21, COMT, HRAS, GIGYF1, RPS11, RUFY1, DPYD, DHDDS, MCUB, SYS1, GFER, PFKL, ALDH16A1, CCNT2, AHDC1, FBRSL1, GNPTG, ZNF410, MAP2K2, GPX4, MFSD12, NXF1, COX8A, DBP, ZNF761, LMO4, WDR24, SLC25A6, SIVA1, PRMT5, CRYZ, TYW1, CHD1L, ENO3, MZT2B, CNNM4, EXT2, CCDC107, MYCBP2, EXOSC2, SPSB3, KLHL17, FMC1, TCEAL3, PEX14, PDHA1, YEATS4, SMG7, TNFRSF14, WDR75, TSC2, IQCB1, RUSF1, RABAC1, TSTD2, TTLL4, LYSMD2, SNRNP25, GIPC1, ATXN1L, ADISSP, GNAI2, WDR81, PMVK, MARCHF2, GPHRB, PTPRCAP, NAT10, GLI4, TEX2, NFKBIL1, GCNA, SPAG9, MFAP1, MOB2, MSANTD2, YAF2, GSTP1, RPP30, PRPF8, PUS3, SF3A2, MIF, SLTM, ZNF649, MKNK2, CCDC88B, SLFN11, SGSM3, SIPA1, ETHE1, PPP4R3A, CHTF18, TUBGCP4, PRDM2, DGCR6L, COX5B, ITSN2, ANAPC1, DNAJB6, DHX9, RAD51C, CNBP, ZNF428, CDK12, AP2A1, CNN2, RPL18, DGKZ, JMJD8, GRAMD1A, LTB, PMM1, IRF2BP1, TPR, PCID2, PDK2, RPS5, DERL1, CIC, RSAD1, SELENOS, RNF44, NEMP1, TFAP4, MRTFA, FLOT2, CALU, SLC35D1, PIP5K1A, TBC1D20, CDK9, TANGO2, CCNJ, C1GALT1C1, PLPP5, TMEM259, ATP2A3, SLC52A2, IST1, SSBP4, NOL8, FMR1, MYO1G, PNKD, IDH3G, RAI2, ZFR, RBBP5, GLRX5, PTP4A2, GET4, R3HCC1, NOM1, MRGBP, KLF2, FLT3LG, HEATR1, RPL23, PPP3CA, CDCA7, LIMD2, NELFA, PSMD6, GPR137B, YIF1B, CITED2, WRN, SH3BP1, NAA38, COQ8A, AKAP1, NUDT1, MPG, USP42, HM13, EPHB4, PGAP1, GSPT1, NIPSNAP3A, BAG1, ZC3HAV1, NDUFA11, TUT7, BRF1, TTC21B, FBXW7, RAB5IF, VTI1A, REX1BD, URB1, C1D, PDE8A, NRROS, HNRNPU, TNIK, UTP15, RUSC1, GOSR2, YJU2B, UBR1, DNAJC21, XAB2, BCLAF1P2, CNPY3, INTS6, AP5Z1, RPL12, NELFB, PIDD1, RHOT2, OTUD1, GAPVD1, SRPRA, LYPLA1, ULK1, MAT2A, POMK, FBXO7, ZNF484, SASS6, NDUFA3, PGLS, CARMIL2, PRXL2B, YJU2, TBC1D10C, LIMD1, TXN2, PIK3C3, OSBP, THAP7, FCHO1, NELL2, POLR2M, TCIRG1, ARSA, NCBP1, CEP85, AIP, CFL2, RPL13A, USPL1, IZUMO4, TRIOBP, PKN1, RPLP1, SPATA20, TFPT, RPS21, ABL2, DAXX, PPOX, CROCC, PIH1D1, TECPR1, NDUFA7, PEX16, NDUFS8, SWSAP1, ATP6V1B2, CCDC85B, TELO2, MIIP, PTEN, MRPS5, NABP2, LGALS1, MCM5, ZNF638, PLAGL2, RORA, CENPH, DNASE1L1, NONO, SPEN, DNLZ, ASL, ZDHHC12, BRD1, PEMT, NUDT19, APTX, STX17, B4GALT4, UNK, ARIH1, IFFO2, BCKDHA, IRGQ, MZT2A, NBPF11, SMN1, SF3B5, DND1, RHBDD3, EBLN2, LMF2, RPLP0, CHMP6, ZPR1, RNF126, CHLSN, MUS81, ATP5F1D, TOX4, STK25, RBM15, ZNF768, MBD6, MRPS21, POLL, GEMIN5, DDX20, POP1, DUT, HSBP1L1, SOX8, KIF22, CMAS, ZBTB17, CIB1, PAGR1, STMP1, ZNF830, STEEP1, NDUFB7, CHST11, NACC2, ISYNA1, ATAD3B, EIF3G, CCDC12, CCT8, FAM234A, UBTF, CA11, SPRYD4, NOP56, MKLN1, PRRC2C, PRPF38A, SCAF4, MDH2, ZAP70, CUL1, PCYT2, NCK2, EAF1, CCNT1, NFIC, ACAT2, BCL7C, TNK2, HIGD2A, TOMM7, SHLD2, TPRG1L, BECN1, INTS11, MRPL41, FAHD1, CDK10, RPS6KA5, LIG3, QSOX2, TBC1D10A, ZFYVE28, CAPRIN1, PITPNM1, NAGLU, UTP20, GABARAPL1, DYNLRB1, TLE2, NUP205, POLM, RFXAP, KCNQ1, MDP1, ADARB1, FAAP100, RPS10, GPKOW, OARD1, ASCC3, RHPN1, UTP6, HAVCR2, USP15, PRKX, CIRSR, TRPT1, HSPA8, KDM1A, ZBTB22, SSR4, TNK1, FAN1, SSTR3, EXOSC5, PICK1, ASNS, LIN54, KAT8, IFI6, HEXD, NUP107, CLPP, FKBP8, TRABD, BBLN, UBE2V2, PARP14, ZFTRAF1, ABCA7, ATRIP, SUCO, UBE2W, RABL6, NT5C, RAB40C, AGO3, USP7, RAP2C, GZMM, ZNF124, PPP1CB, PRDX5, THEM6, IDH2, ATP5ME, USP4, SAMTOR, HIRIP3, GRPEL1, SREK1IP1, GPR107, CD96, GPBP1L1, SUCLG1, UBE2D2, DDX55, TMIGD2, ACVR1B, DOHH, OVCA2, ZNF573, HSPA5, PET117, NUP54, PGM1, PI4K2A, ARHGAP4, COPB1, SPTY2D1, POM121C, ATP2C1, MIS12, CHORDC1, ZNF787, ZNF383, TYK2, MRPS34, DPP7, BCS1L, S100A6, WDR36, ZNF362, CD38, NPC1, TPM3, HNRNPC, CDC42BPG, KLHL20, ZFAND2B, RPS29, VILL, TRAPPC14, CENPX, MAPK9, IFI27L2, CCDC124, PKD1, PRKCD, DRG2, LAGE3, SPATA13, ZNF81, GYPC, ECH1, PSMG3, SMC1A, SON, SRP68, TMEM156, DDX47, MARK3, ENTPD6, FGFR1OP2, RPUSD1, SCAF1, TOR1B, RAB11B, PCGF3, ASH1L, NFYA, ARFGAP3, ZNF200, INPP5K, ITPR1, ME3, RNF187, RFXANK, CDKAL1, SFR1, BORCS6, NSMF, ZNFX1, RPS16, MEI1, SP140, UBR7, CWC22, RFWD3, ACAP3, TDP2, OXSR1, ATP5F1E, CCND3, NCOA4, MCOLN1, GPR174, APRT, TKT, RLF, YME1L1, FCHSD1, ZNF512B, CRTAM, ATG4D, STK16, SLC12A6, LAMTOR1, RANGRF, LIME1, TSR3, CCDC137, ABITRAM, FASTK, ZNF580, PIGW, NCSTN, ECI1, APOL6, SLC39A13, SLC2A4RG, HMGCR, POLR2A, NABP1, PCIF1, PSMB10, EMC10, ACSF3, FUOM, ECD, B9D2, PEX39, SOX4, FGFBP2, MLST8, CAMLG, SPPL2B, VPS28, ZNF598, APBB1, PPME1, LZTS2, TAF2, EMC1, NUP153, NOSIP, NT5C3A, TOP1, SKA2, BTBD2, LY6G5B, NUDT18, DNAJC3, B3GAT3, PPIB, PVRIG, GPS1, AHI1, AREL1, CBX4, MGAT4A, IWS1, MAPK3, MCRIP1, ZBTB43, PEPD, REEP3, FIBP, ADNP, LARS1, TMED1, OTUB1, OAZ1, ZRANB1, TAGLN2, PLCXD1, TRA2B, INTS13, ARF5, MED16, PPP1R12C, EYA3, GRSF1, C3orf62, SHARPIN, NUP98, CNOT4, ZFPL1, POLR3A, SELENOF, TMEM129
Column: mmc5.xlsx-HV_AcPlacebo_AcNR-Supplemental_Table_4_Differentially_expressed_genes_comparing_NR_supplemented_vs_placebo_supplemented_TCR-activated_CD4_T_cells_in_vivo_NR
Caption: identified NR supplementation as the PC driving gene expression changes (Figures S7E and S7F; **Table S4**)  Table S4. Differentially expressed genes in CD4+ T cells extracted from healthy volunteers exposed to in vivo placebo vs. NR supplementation, related to Figure 7

Genes (1104): TEX264, ETHE1, NCKIPSD, SLC52A2, OST4, ASL, TSLIG3C, SMIM19, TTC21B, TRAPPC2L, RAC1, UBE2D2, ANAPC1, NUDT22, TRAPPC14, TREX2, GLRX5, VAT1, ATF7, IZUMO4, KLHL20, OSBP, FIBP, MRPS34, SYF2, MFSD12, GYPC, GRSF1, WDR36, NELFA, GMFG, XAB2, BCLAF1P2, SPPL2B, PET117, ZNF428, NOC3L, PDZD11, MCRIP1, ATG4D, SHARPIN, BBLN, PLPP5, CD53, ARFGAP3, DCAF1, RPS6KB2, RPS10, IDH3G, ZNF512B, RPS14, TLE2, DALRD3, HSF1, CDC42BPG, SIPA1, HDAC10, UNC13D, PMVK, GLI4, MAGEF1, GDAP2, NPR2, SNRPC, TOMM7, NPTX1, TRIM44, IL2RG, SH3BP1, RBBP5, GPR146, RPL36, THAP7, NDUFS8, TMEM101, MRPS21, GLMP, GAPVD1, DRG2, KDM5B, TCP1, INO80E, ARHGAP4, SSH3, RASGRP2, HSBP1L1, GZMB, PPP1CB, CIB1, ZC3H4, CDKAL1, RPLP0, CRIP1, SPEN, VILL, HIRIP3, FMC1, PCED1A, PCYT2, CASP9, TRA2B, NAA38, POM121C, ZBTB11, TBC1D10A, ZNF468, PIP5K1A, PPA2, LYPLA1, IRGQ, SLC39A9, SLC39A13, RENBP, TBC1D20, FBXL6, CEP85, CNPY3, DPYD, GPAA1, SAP25, ETFB, SELENOO, CHD1L, STK25, FIS1, SCAF1, TENT2, CWF19L2, SPSB2, SPTSSA, FAM174A, PRR14, CORO7, SMN1, NAA25, ZNF414, DND1, C1GALT1C1, PATZ1, H2BC12, YAF2, SLC25A6, RAB11B, EAF1, USPL1, MIIP, ARL14EP, DNAJC21, TNFRSF10A, DAXX, IRF2BP1, CIRSR, NDUFV1, ISYNA1, MLST8, MPG, CHCHD10, MATR3, LAMTOR1, TOR1B, USP15, ATP2A3, CCNK, ABITRAM, SSR4, NOL8, ARHGAP45, RPLP1, TYK2, ATRIP, CITED2, SERP1, QTGAL, SUMO2, LIN54, ATXN1L, TMEM219, RUSC1, H1-10, MFAP1, UBA52, PXK, COPB1, EXOSC2, AXIN1, GNAI2, MAF1, ARF5, SYTL1, PYCARD, CYC1, MTLN, C1D, ZNF830, INTS9, STX17, ASNS, CENPH, PEX39, ZNF383, UBXN6, TSNAX, PLAGL2, TNFAIP8, PLCXD1, SON, SKA2, SP140, CMC4, WDR75, NFYA, YIF1B, NCK2, SH3GLB2, UTP15, CHTF8, LIG3, COX8A, ZGPAT, TNIK, POLR2M, YEATS4, TRAPPC6A, PFKL, RAD51C, NUP98, SLC5A6, RPS29, FLOT2, NDUFA3, RFWD3, QSOX2, NUP160, TASOR2, PLA2G6, RPL18, SLC25A19, MIS12, SLC12A6, OCIAD1, RAI2, CPD, FAM174C, TVP23B, MZT2B, JMJD6, INTS6, MEA1, PIGW, COL18A1, GEMIN5, C3orf62, TMX2, SFR1, TMIGD2, FKBP8, JMJD8, DDX55, FCHO1, TTLL4, TSTD2, ADARB1, PET100, SMC1A, ORAI3, BCKDHA, CDK9, PRKX, UBR7, CHTF18, STMP1, PAXX, ULK1, XPO5, GOSR2, VPS28, LIG1, NUDT9, NPIPB5, RPS21, TC2N, TSR3, WRN, ALDH16A1, MKRN2, CASS4, FBXO11, PDXDC1, COX5B, TEX2, TMEM129, SPAG9, AP2A1, NCSTN, VAMP2, CCDC137, SCAF4, MYG1, ZAP70, PGAP6, ASB3, NUDT19, EIF2B5, DYRK1B, ELOB, DDX47, CD96, POLR2A, PCNP, PNKD, GPS1, ZNF410, UNKL, ZNF460, CBX4, NT5C3A, SUPV3L1, RPL26L1, UBXN11, NECAB3, FGD3, RPS15, LSM11, C12orf57, KATNB1, DERL1, EMC10, ZFPL1, MRGBP, UQCR10, EBLN2, KDM1A, LENG1, MYO1G, FAN1, IFFO2, AKAP1, LMF2, RPL28, SGSM3, MIGA2, SIRT6, MAPK9, ZNF649, MEI1, ZFTRAF1, ZNF891, RLF, RPL18A, DDX5, PGAP1, TYW1, ZNF638, IFI6, SAMTOR, RBM28, TNK2, SPRYD4, RAD18, METTL26, RPL23, RAP2C, SELENOF, G3BP2, LIME1, TRIM41, PSKH1, THEM6, FAM234A, HSP90B1, FMR1, MAML1, APBB1, CUL1, ABTB1, EXOSC10, EIF2AK3, TMEM156, PLA2G12A, OGFOD1, UTP6, MCM5, SOX4, HSPB1, YJEFN3, PI4K2A, CCDC107, ZNF200, ARL6IP4, ATP2C1, RNF166, TAGLN2, GPR174, CCDC61, MCUB, UCP2, IGSF9B, BCS1L, UBE2G2, SPSB3, GBP2, LAGE3, TPRG1L, RPS16, SNW1, LZTS2, EMC1, PRKAR1B, UNK, TRIM32, UBTF, EIF4EBP3, SART1, NUP85, ZMAT5, GAN, PACS2, CHMP6, SNX18, PEPD, UBAP2L, SLFN11, RACK1, PHKG2, PIH1D1, ZNF143, ITPA, GRPEL1, NUBP2, TPST2, TRAF6, NINJ2, ITSN2, MARK3, SCAND1, FOXP1, MTA1, NELL2, IWS1, DCAF15, E4F1, PDK2, TARBP2, PRPF31, NUDT1, MRPL41, MICOS13, CNN2, NUP54, PPP4R3A, ZNF484, LPIN1, INTS11, RNF44, RORA, PRRC2C, MKLN1, RAB40C, PRKCD, LMO4, ZNF81, ARMC8, PVRIG, MUS81, LSP1, DGKZ, NUP205, RCAN3, ZNF573, RABL6, HSPD1, SLMAP, SSTR3, HPCAL1, GPR137B, POLG2, FUOM, HEATR1, CCT8, P2RY10, SLC2A4RG, SPATA20, PMM1, SF3A2, CHORDC1, DLG1, PNPLA6, NOP53, HAVCR2, SNX19, CCNJ, DRAP1, SPTLC1, PPP3CA, KPNB1, NFE2L2, MZT1, RPS5, CC2D1A, PTEN, RFXAP, COMMD8, ODR4, LAMTOR4, APOL6, ZNF787, SLTM, CORO1A, STK16, DUT, CA11, CAPNS1, AP1G1, MDH2, PABPN1, SCRIB, EID1, ZC3HAV1, CRYZ, EXOSC5, ZNF124, DUS1L, RPS28, GORASP2, RFXANK, VPS51, ZFR, UQCC5, PKD1, PDE8A, LEO1, PHLPP2, CNPPD1, GFER, PUS3, UPF2, ABCA7, R3HDM4, CASP10, PSMB10, OTUD1, ZNF235, FAAP100, RSAD1, BAG1, WDR24, FZR1, OARD1, MAPRE3, POLD1, HYOU1, GSTP1, GSPT1, MAP2K2, CDK10, NOSIP, DARS1, PPP1R12C, ZRANB1, ITPR1, NDUFB7, ADCK5, ASH1L, DXO, TMEM165, GSS, ZNF586, COTL1, FBXW5, PCGF3, SIVA1, PRDM2, REEP3, ZNF362, POP1, NUP153, FGFBP2, SMG7, TLE5, LSS, ROMO1, ZNF865, TRIOBP, GCNA, ZFAND2B, NCBP1, GZMM, CTBP1, GNB2, PGM1, AHDC1, RPL13, NCOA4, FBXW7, SWSAP1, CTSD, FGFR1OP2, RHOT2, ENC1, NRROS, WDR83, GADD45GIP1, INTS1, TSTD1, MAT2A, CCDC124, ZNF768, UQCR11, NOM1, NUP107, COQ8A, ECPAS, RAD23A, NBPF11, TNFRSF14, UBE2V2, CHCHD5, DNLZ, PTP4A2, NFKBIL1, HNRNPU, COQ8B, TBC1D2, ENGASE, TOP1, SCAF8, HPS5, PSMD5, THAP6, HM13, PRMT7, CD38, TELO2, NFIC, BRF1, DYNLRB1, ZBTB43, EIF3G, B3GAT3, UBE2W, R3HCC1, RAF1, OTUB1, MBD6, LIMD1, EYA3, MRPS5, SREK1IP1, RABAC1, AP5Z1, PSMA1, CALU, F8A1, HRAS, BTBD2, CRTAM, NUMB, TNK1, ENTPD7, ME3, NAT10, NAIF1, LAT, RESF1, NPC1, LARS1, RNPEPL1, PICK1, UBR1, CISD2, PRKCSH, CCNT1, DHDDS, KLHL11, TRABD, POLR3A, SOD2, R3HCC1L, USP4, FCHSD1, CENPX, ZNF513, FLYWCH2, WDR13, SLC41A1, LSM1, NIPSNAP3A, CNNM4, STT3A, DNAL4, BRD1, EXOC6B, RPS11, TSNARE1, MAPKAPK5, ZDHHC12, ECH1, CHST11, RPS6KA5, NDUFB10, PRPF8, PPOX, CCDC12, PPIB, POMK, RBM15, COA3, TSPO, DBP, CHMP4A, ACADS, TMEM160, PSMG3, MIA2, SRPRA, POLL, MLH3, PIN1, LYSMD2, CCND2, ATP13A1, PPP2R3B, ECI1, DNAJC3, SLC20A1, ATP6V1B2, MKNK2, EFTUD2, USP7, E2F1, SBF1, AGO3, NXF1, VPS13B, HSPH1, RUFY1, LY6G5B, NEMP1, MIF, CNOT4, PTPMT1, SHLD2, SPTY2D1, RAP2B, CDK12, STX3, RPL3, TCIRG1, IQCB1, SYS1, C11orf21, RNF126, FAM20B, CXXC1, DTX2, METTL8, TMEM39A, MRTFA, NOC4L, KMT2C, SNRNP25, CYP20A1, ASCC3, DPY19L4, HSPA5, AREL1, TMEM87A, DPP7, CFL2, RANGRF, ENDOG, TBC1D10C, SARS2, NUDT18, MRPL53, STEEP1, BRAT1, RNF187, TSC2, S100A6, BBC3, CDC50A, TRAP1, MCOLN1, ZDHHC8, KCNQ1, SCNM1, ADISSP, CWC22, ENO3, LGALS1, ZNFX1, TFAP4, ZNF395, MROH1, GPR107, APRT, RPL37, ZNF524, ABL2, FAM133B, MGA, ZNF680, CAMLG, RHBDD3, PGLS, HSD17B11, PRAF2, MOB2, PCID2, EIF4G3, PGP, ATP1A1, GNL3L, DHX9, PRP4K, MBLAC2, ATP5F1E, TXN2, FAM91A1, UBXN1, NFKBIB, DNPH1, ATP5F1D, WRAP53, RUSF1, TECR, ACAT2, CLPP, XTBD1, TOX4, ZFYVE28, CCDC85B, NOL9, ACAP3, FBXO7, ACVR1B, ARHGAP17, KPNA1, ZMYM2, DNAJC4, NONO, INPP5K, LIMD2, RPL13A, DNASE1L1, MON2, TIMM23B, TMUB1, DGCR6L, JMJD4, SOX8, AIP, ZNF598, PDHA1, RALGDS, ZCRB1, CMAS, TMEM138, CDCA7, SNRPN, MRPL55, NABP2, PGAP3, CHLSN, NSMF, NDUFB11, LONRF3, ENTPD6, RFX1, ARIH1, USP42, BCL7C, NOL10, TDP2, GIGYF1, CNBP, PEMT, CARHSP1, HDGFL2, BTBD10, PKN1, LTB, JMJD7-PLA2G4B, BIN1, OAZ1, PSMD6, TPM3, CRIP2, PCYT1A, MED16, MGAT4A, RANBP2, GIPC1, CIC, COMT, SUCLG1, PCBP4, TCEAL3, DNAJB6, EEFSEC, NAGLU, DOHH, XYLT2, YJU2B, RPP30, GRAMD1A, CCDC22, MSANTD2, BECN1, C1orf35, NPHP4, INTS13, NACC2, COPE, FLT3LG, SELENOS, PEX14, NDUFA7, POLM, PRXL2B, POLRMT, EDF1, SSB, ZNF581, HSPA8, ZBTB22, HMGCR, H2AJ, OXSR1, YJU2, GABARAPL1, MYCBP2, TEF, LRPPRC, ACSF3, GPR160, STIP1, IFI27L2, CARMIL2, ADAR, GET4, GON4L, GTF2F1, MED12, ECD, TMEM14A, CROCC, MTREX, ANAPC11, RPL12, NR1D1, PRPF38A, CCDC47, TRMT2A, TUT7, DPY30, GPBP1L1, PAGR1, VTI1A, ZNF580, RLIG1, SLC75A1, YME1L1, REX1BD, WDR54, DNTTIP2, KIF22, SF3B5, TMEM259, FAHD1, DNMT3A, IDH2, TANGO2, GNPTG, DBF4, EDEM1, MED10, TFRC, ARSA, ACBD4, GCHFR, UCKL1, NT5C, ADIPOR2, CCDC88B, RPS18, ATP6V1F, GPHRB, GPKOW, CDK2AP2, MAD1L1, FBRSL1, NEIL1, WDR81, NMRAL1, KANSL2, FAU, NPEPL1, RAE1, ZBTB17, NUSAP1, TECPR1, B9D2, B4GALT4, UROD, PIDD1, EPHB4, PPME1, FBXO4, CCND3, IST1, PCIF1, HEXD, DDX20, SLC31A1, RFC3, IDUA, SMU1, KLF2, TFPT, RHPN1, FRAT1, SRP68, RABGEF1, NOP56, SLC35D1, MGAT4B, ALKBH7, BRMS1, NUP155, MZT2A, ATP5ME, CAPRIN1, AHI1, COPS9, PAM, URB1, EEF1D, EXT2, SPATA13, ABCB1, CCDC93, ARHGEF1, PITPNM1, NABP1, PEX16, TAF2, KLHL17, PIK3C3, RPUSD1, OVCA2, GPX4, MCRS1, ATAD3B, TP53I13, THBS1, PTOV1, TXLNA, PARP14, DPM3, SDHAF3, GRK6, SIGIRR, NECAP1, ADNP, HIGD2A, NELFB, NDUFS7, TPR, CRNKL1, EIF4G2, CCNT2, SSBP4, HNRNPC, N4BP2, TFIP11, KAT8, SASS6, TKT, FASTK, PRMT5, PPP1R37, NDUFA11, PRDX5, MAPK3, FLT1, SUCO, ZNF761, TMEM161A, TMED1, BAD, MDP1, TRPT1, ZPR1, TUBGCP4, ZNF446, UTP20, RAB5IF, PTPRCAP, ANKRD13D, RPA3, BORCS6, APTX
Column: mmc5.xlsx-HV_AcPlacebo_AcNR-Unnamed_1

Paper: PMC10518596 (part 1 of 2)
